Paper: PMC2988752
Source: Rummagene, which extracts columns of genes from supplementary tables. Genes are given as human symbols even where the study used another organism, and not in the table's order.

Column: 1471-2407-10-599-S2.XLS-KnowledgeNet_identified_genes-Unnamed_0
Caption: are expected to rise from the first level to the third level. We used **2**  Additional file 2Table S2. List of the known candidate genes for bone metastasis identified by using the KnowledgeNet approach  Click here for file
Genes (241): TBC1D3, ASPH, EEF1A1, BIN1, LIMK1, AKR1C2, SDC1, ATP6V0D1, MCAM, PGK1, GLI1, ADAMTS13, IFNG, CSNK2A2, COL1A1, CXCR4, GNRHR, MAPK8, SMAD5, FOXO3, ATP6V1B2, MTA1, ERBB4, TPT1, GDF15, ESR2, MSX2, ITGA4, PTPRS, SART1, MAPK1, BCL2, SPINT2, RTN4, USP7, ARRB2, CD36, CD59, WT1, IL11RA, CXCL8, LASP1, PLK1, ERBB2, MKI67, STAT1, RBL2, CASP3, TRAF4, PELP1, ACP4, SEMA3A, PARP4, KLK3, RPS6KB2, DRG1, ANXA5, NFKB1, RARA, MRC2, MAP1B, EPHA2, IGF1R, EZR, CRK, SHH, VDR, VCAN, RASSF1, ITGAV, RUNX2, MMP1, CTCF, TERT, MED25, HMGA1, SRD5A2, CCR1, CREB3, PTHLH, TOP1, IGF2R, RECQL4, DAPK1, IL1B, CASP10, FLI1, THBS1, HNF4A, PLAUR, BRCA1, CRYAB, GAL3ST3, CNMD, RPS6, BMPR1B, CSNK2A1, TGFB2, HAS1, RB1CC1, LTBR, XAGE1B, ITGB1, IMMT, AMACR, EDN1, BCAR1, ARID4A, SLIT2, IBSP, MET, NRP1, IGSF8, SPP1, CAPN1, SCUBE1, MEPE, ANXA1, CDKN2B, ATP6V1E1, HAS3, PLG, TP63, TMPRSS2, TM4SF1, BMP2, S100A4, TNFSF11, DKK3, TGFB3, MMP2, PTGS2, PLAU, FADD, TBC1D3C, CDKN2A, CTSK, IGF1, CCNA2, HAS2, BGLAP, TBC1D3B, IGFBP3, CDH1, YBX1, SLC19A1, CCL3, TCF12, BCL10, ESR1, FASN, OXTR, AR, NCDN, PARP1, E2F1, EZH2, TNFRSF11B, PTP4A3, LPAR1, S100A2, SMARCD1, RBBP7, FAU, FGF2, CDKN1A, CCR5, VCP, SEMA3C, PLGLB2, BRMS1, PTK2, SRD5A1, FGF1, ACP5, MYBL2, ABL1, OSCP1, CD82, CLYBL, MMP9, ERBB3, MAP2K5, PDGFRB, CD58, VIM, BSG, CSNK2B, EXT1, TP73, PRL, MMP3, IFNB1, PRIM1, KRT20, MLC1, CASP8, STMN1, LEP, PRDM2, CCL4, TGFB1, TAF1, KIT, ITGB3, NOTCH1, EGFR, STEAP1, TNFSF10, FOLH1, EWSR1, GAL3ST4, VEGFA, ESRRB, SCUBE2, HMGB1, CSF1R, MNAT1, ALOX12, CXCL12, DMP1, MDM2, TUSC3, MTDH, CD44, NDRG1, EXT2, TP53, NRP2, ATM, TNFRSF11A, FAS, BMP4, KNG1, DHX9, HPSE, TEC, HMGA2, DNASE1L3, DOCK4, ATP6V1C1
